Paper: PMC8931092
Source: Rummagene, which extracts columns of genes from supplementary tables. Genes are given as human symbols even where the study used another organism, and not in the table's order.

Column: 41408_2022_623_MOESM5_ESM.xlsx-Sheet1-Unnamed_0
Caption: the CD19 controls was performed using an ANOVA followed by Tukey HSD (Supplementary Table **S4**)  Supplementary Table 4 - Table of Differential Expression Results for Signatures and CD19 controls
Genes (285): ABL1 ACACA ACTB AIFM1 AKR1C3 AKT1 AKT2 AKT3 ANXA1 ANXA7 ARAF ARID1A ASH2L ASNS ASS1 ATF3 ATG3 ATG4B ATG7 ATM AURKB AXL BAK1 BAX BBC3 BCL2 BCL2A1 BCL2L1 BCL2L11 BECN1 BID BIRC2 BIRC3 BIRC5 BMI1 BRAF BRCA2 BRD4 BTK CASP3 CASP9 CAV1 CBL CBX7 CCNB1 CCND1 CCND3 CCNE1 CD276 CD4 CD44 CD74 CD86 CDC25C CDH1 CDH2 CDK1 CDK2 CDKN1A CDKN1B CDKN2A CDX2 CHEK1 CHEK2 CLPP COG3 COPS5 CREB1 CSNK2A1 CTNNB1 CTSG CXCR5 DDB1 DDX17 DLX1 DNM1L DNMT1 DUSP4 DUSP6 DVL3 E2F1 EEF2 EEF2K EGFR EGLN1 EIF2AK2 EIF2S1 EIF4E EIF4EBP1 EIF4G1 EIF4G2 ELAVL1 EP300 EPHA2 ERBB2 ERCC1 ERCC4 ERCC5 ERG ERN1 ETS1 EZH2 FASN FCGR1A FLI1 FN1 FOXM1 FOXO3 FZR1 G6PD GAB2 GAPDH GATA1 GATA3 GLS GLUD1 GYS1 H3-4 HDAC1 HDAC2 HDAC3 HDAC6 HES1 HEXIM1 HIF1A HK2 HNRNPK HSF1 HSPA1A HSPA5 HSPA9 HSPD1 IGFBP2 INPPL1 ITGA2 ITGAL ITGB1 JAG1 JAK2 JMJD6 JUNB KAT2A KDR KEAP1 KIT KMT2A KMT2D LATS1 LCK LDHA LEF1 LGALS3 LMNB1 LYN MAP2K1 MAP2K2 MAPK1 MAPK14 MAPK9 MCL1 MDM2 MDM4 MEF2C MEN1 MKNK1 MMP2 MSH2 MSH6 MSI2 MTOR MUC1 MYC MYH11 NCSTN NDUFB4 NF2 NFE2L2 NLN NOL3 NOTCH1 NOTCH2 NOTCH3 NRAS NUCLEOLIN NUMB PAK1 PAK4 PARK7 PCNA PDCD1 PDCD4 PDGFRB PDK1 PECAM1 PIK3CA PIK3CB PIM1 PIM2 PKM PLK1 PPARA PPARG PREX1 PRKAR1A PRKCA PSMB9 PTEN PTGS2 PTK2 PTPN11 PXN RAB25 RAD50 RAD51 RAF1 RB1 RELA RHEB RICTOR RIPK1 RPA2 RPS6 RPS6KB1 RPTOR S100A4 SCD SDHA SETD1A SETD1B SF3B1 SGK1 SGK3 SIRT1 SMAD1 SMAD2 SMAD3 SMAD4 SMAD5 SOCS2 SOD1 SOD2 SOX2 SPARC SPI1 SPP1 SQSTM1 SRC SRSF1 SSBP2 STAT1 STAT3 STAT5A STK11 STK4 STMN1 SUZ12 SYK TAPBP TFRC TGM2 TIGAR TNFRSF4 TNK1 TP53 TP53BP1 TRAP1 TSC1 TSC2 TUBA4A TYRO3 VASP VCP VHL VIM VTCN1 WDR5 WEE1 WTAP XIAP XPA XPO1 XRCC1 YAP1 YWHAE ZAP70

Column: 41408_2022_623_MOESM2_ESM.xlsx-Sheet1-Overall_Survival; 41408_2022_623_MOESM2_ESM.xlsx-Sheet1-Time_to_First_Treatment; 41408_2022_623_MOESM2_ESM.xlsx-Sheet1-Time_to_Second_Treatment; 41408_2022_623_MOESM2_ESM.xlsx-Sheet1-BTKi_Overall_Survival_Cox_Hazard; 41408_2022_623_MOESM8_ESM.xlsx-Sheet1-Sig_E_vs_Sig_E_misclassified_as_Sig_C; and 5 more
Caption: clinical outcomes. The clinical significance of proteins was evaluated as continuous variables (Supplementary Table **S1**)  Supplementary Table 1 - Table of Individual Protein Cox hazard Results
Genes (281): ABL1 ACACA ACTB AIFM1 AKR1C3 AKT1 AKT2 AKT3 ANXA1 ANXA7 ARAF ARID1A ASH2L ASNS ASS1 ATF3 ATG3 ATG4B ATG7 ATM AURKB AXL BAK1 BAX BBC3 BCL2 BCL2A1 BCL2L1 BCL2L11 BECN1 BID BIRC2 BIRC3 BIRC5 BMI1 BRAF BRCA2 BRD4 BTK CASP3 CASP9 CAV1 CBL CBX7 CCNB1 CCND1 CCND3 CCNE1 CD276 CD4 CD44 CD74 CD86 CDC25C CDH1 CDH2 CDK1 CDK2 CDKN1A CDKN1B CDKN2A CDX2 CHEK1 CHEK2 CLPP COG3 COPS5 CSNK2A1 CTNNB1 CTSG CXCR5 DDB1 DDX17 DLX1 DNM1L DNMT1 DUSP4 DUSP6 DVL3 E2F1 EEF2 EEF2K EGFR EGLN1 EIF2AK2 EIF2S1 EIF4E EIF4EBP1 EIF4G1 EIF4G2 ELAVL1 EP300 EPHA2 ERBB2 ERCC1 ERCC4 ERCC5 ERG ERN1 ETS1 EZH2 FASN FCGR1A FLI1 FN1 FOXM1 FOXO3 FZR1 G6PD GAB2 GAPDH GATA1 GATA3 GLS GLUD1 GYS1 H3-4 HDAC1 HDAC2 HDAC3 HDAC6 HES1 HEXIM1 HIF1A HK2 HNRNPK HSF1 HSPA1A HSPA5 HSPA9 HSPD1 IGFBP2 INPPL1 ITGA2 ITGAL ITGB1 JAG1 JAK2 JMJD6 JUNB KAT2A KDR KEAP1 KIT KMT2A KMT2D LATS1 LCK LDHA LEF1 LGALS3 LMNB1 LYN MAP2K1 MAP2K2 MAPK1 MAPK14 MAPK9 MCL1 MDM2 MDM4 MEF2C MEN1 MKNK1 MMP2 MSH2 MSH6 MSI2 MUC1 MYC MYH11 NCSTN NDUFB4 NF2 NFE2L2 NLN NOL3 NOTCH1 NOTCH2 NOTCH3 NRAS NUCLEOLIN NUMB PAK1 PAK4 PARK7 PCNA PDCD1 PDCD4 PDGFRB PDK1 PECAM1 PIK3CA PIK3CB PIM1 PIM2 PKM PLK1 PPARA PPARG PREX1 PRKAR1A PRKCA PSMB9 PTEN PTGS2 PTK2 PTPN11 PXN RAB25 RAD50 RAD51 RAF1 RB1 RELA RHEB RICTOR RIPK1 RPA2 RPS6 RPS6KB1 RPTOR S100A4 SCD SDHA SETD1A SETD1B SF3B1 SGK1 SGK3 SIRT1 SMAD1 SMAD2 SMAD3 SMAD4 SMAD5 SOCS2 SOD1 SOD2 SOX2 SPARC SPI1 SPP1 SQSTM1 SRSF1 SSBP2 STAT1 STAT3 STAT5A STK11 STK4 STMN1 SUZ12 SYK TAPBP TFRC TGM2 TIGAR TNFRSF4 TNK1 TP53BP1 TRAP1 TSC1 TSC2 TUBA4A TYRO3 VASP VCP VHL VIM VTCN1 WDR5 WEE1 WTAP XIAP XPA XPO1 XRCC1 YAP1 YWHAE ZAP70

Column: 41408_2022_623_MOESM9_ESM.xlsx-Sheet1-RPPA_Antibody_Name; 41408_2022_623_MOESM9_ESM.xlsx-Sheet1-HUGO_Name
Caption: and the concentrations of primary and secondary antibodies used are shown in Supplementary Table **S8**  Supplementary Table 8 - Rosetta Table of antibodies used for the RPPA
Genes (283): ABL1 ACACA ACTB AIFM1 AKR1C3 AKT1 AKT2 AKT3 ANXA1 ANXA7 ARAF ARID1A ASH2L ASNS ASS1 ATF3 ATG3 ATG4B ATG7 ATM AURKB AXL BAK1 BAX BBC3 BCL2 BCL2A1 BCL2L1 BCL2L11 BECN1 BID BIRC2 BIRC3 BIRC5 BMI1 BRAF BRCA2 BRD4 BTK CASP3 CASP9 CAV1 CBL CBX7 CCNB1 CCND1 CCND3 CCNE1 CD276 CD4 CD44 CD74 CD86 CDC25C CDH1 CDH2 CDK1 CDK2 CDKN1A CDKN1B CDKN2A CDX2 CHEK1 CHEK2 CLPP COG3 COPS5 CREB1 CSNK2A1 CTNNB1 CTSG CXCR5 DDB1 DDX17 DLX1 DNM1L DNMT1 DUSP4 DUSP6 DVL3 E2F1 EEF2 EEF2K EGFR EGLN1 EIF2AK2 EIF2S1 EIF4E EIF4EBP1 EIF4G1 EIF4G2 ELAVL1 EP300 EPHA2 ERBB2 ERCC1 ERCC4 ERCC5 ERG ERN1 ETS1 EZH2 FASN FCGR1A FLI1 FN1 FOXM1 FOXO3 FZR1 G6PD GAB2 GAPDH GATA1 GATA3 GLS GLUD1 GYS1 H3-4 HDAC1 HDAC2 HDAC3 HDAC6 HES1 HEXIM1 HIF1A HK2 HNRNPK HSF1 HSPA1A HSPA5 HSPA9 HSPD1 IGFBP2 INPPL1 ITGA2 ITGAL ITGB1 JAG1 JMJD6 JUNB KAT2A KDM1A KDR KEAP1 KIT KMT2A KMT2D LATS1 LCK LDHA LEF1 LGALS3 LMNB1 LYN MAP2K1 MAP2K2 MAPK1 MAPK14 MAPK9 MCL1 MDM2 MDM4 MEF2C MEN1 MKNK1 MMP2 MSH2 MSH6 MSI2 MTOR MUC1 MYC MYH11 NCSTN NDUFB4 NF2 NFE2L2 NLN NOL3 NOTCH1 NOTCH2 NOTCH3 NRAS NUCLEOLIN NUMB PAK1 PAK4 PARK7 PCNA PDCD1 PDCD4 PDGFRB PDK1 PECAM1 PIK3CA PIK3CB PIM1 PIM2 PKM PLK1 PPARA PPARG PREX1 PRKAR1A PRKCA PSMB9 PTEN PTGS2 PTK2 PTPN11 PXN RAB25 RAD50 RAD51 RAF1 RB1 RHEB RICTOR RIPK1 RPA2 RPS6 RPS6KB1 RPTOR S100A4 SCD SDHA SETD1A SETD1B SF3B1 SGK1 SGK3 SIRT1 SMAD1 SMAD2 SMAD3 SMAD4 SMAD5 SOCS2 SOD1 SOD2 SOX2 SPARC SPI1 SPP1 SQSTM1 SRC SRSF1 SSBP2 STAT1 STAT3 STAT5A STK11 STK4 STMN1 SUZ12 SYK TAPBP TFRC TGM2 TIGAR TNFRSF4 TNK1 TP53 TP53BP1 TRAP1 TSC1 TSC2 TUBA4A TYRO3 VASP VCP VHL VIM VTCN1 WDR5 WTAP XIAP XPA XPO1 XRCC1 YAP1 YWHAE ZAP70

Column: 41408_2022_623_MOESM9_ESM.xlsx-Sheet1-MIMI_Name
Caption: and the concentrations of primary and secondary antibodies used are shown in Supplementary Table **S8**  Supplementary Table 8 - Rosetta Table of antibodies used for the RPPA
Genes (305): ABL1 ACACA ACTB AIFM1 AKR1C3 AKT1 AKT1S1 AKT2 AKT3 ANXA1 ANXA7 ARAF ARID1A ASH2L ASNS ASS1 ATF3 ATG3 ATG4B ATG7 ATM AURKB AXL BAK1 BAX BBC3 BCL2 BCL2A1 BCL2L1 BCL2L11 BECN1 BID BIRC2 BIRC3 BIRC5 BMI1 BRAF BRCA2 BRD4 BTK CASP3 CASP9 CAV1 CBL CBX7 CCNB1 CCND1 CCND3 CCNE1 CD276 CD4 CD44 CD74 CD86 CDC25C CDH1 CDH2 CDK1 CDK2 CDKN1A CDKN1B CDKN2A CDX2 CHEK1 CHEK2 CLPP COG3 COPS5 CREB1 CSNK2A1 CTNNB1 CTSG CXCR5 DDB1 DDX17 DLX1 DNM1L DNMT1 DUSP4 DUSP6 DVL3 E2F1 EEF2 EEF2K EGFR EGLN1 EIF2AK2 EIF2S1 EIF4E EIF4EBP1 EIF4G1 EIF4G2 ELAVL1 ELK1 EP300 EPHA2 ERBB2 ERCC1 ERCC4 ERCC5 ERG ERN1 ETS1 EZH2 FASN FCGR1A FLI1 FN1 FOXM1 FOXO3 FZR1 G6PD GAB2 GAPDH GATA1 GATA3 GLS GLUD1 GSK3A GYS1 H2AX H3-4 HDAC1 HDAC2 HDAC3 HDAC6 HES1 HEXIM1 HIF1A HK2 HNRNPK HSF1 HSPA1A HSPA5 HSPA9 HSPB1 HSPD1 IGF1R IGFBP2 INPPL1 ITGA2 ITGAL ITGB1 JAG1 JMJD6 JUN JUNB KAT2A KDM1A KDR KEAP1 KIT KMT2A KMT2D LATS1 LCK LDHA LEF1 LGALS3 LMNB1 LRP6 LYN MAP2K1 MAP2K2 MAPK1 MAPK14 MAPK8 MAPK9 MCL1 MDM2 MDM4 MEF2C MEN1 MET MKNK1 MMP2 MSH2 MSH6 MSI2 MTOR MUC1 MYC MYH11 MYH9 NCSTN NDRG1 NDUFB4 NF2 NFE2L2 NLN NOL3 NOTCH1 NOTCH2 NOTCH3 NRAS NUCLEOLIN NUMB PAK1 PAK4 PARK7 PCNA PDCD1 PDCD4 PDGFRB PDK1 PECAM1 PIK3CA PIK3CB PIM1 PIM2 PKM PLK1 PPARA PPARG PREX1 PRKAA1 PRKAA2 PRKAR1A PRKCA PRKCB PRKCD PSMB9 PTEN PTGS2 PTK2 PTPN11 PXN RAB25 RAD50 RAD51 RAF1 RB1 RELA RHEB RICTOR RIPK1 RPA2 RPS6 RPS6KA1 RPS6KB1 RPTOR S100A4 SCD SDHA SETD1A SETD1B SF3B1 SGK1 SGK3 SHC1 SIRT1 SMAD1 SMAD2 SMAD3 SMAD4 SMAD5 SOCS2 SOD1 SOD2 SOX2 SPARC SPI1 SPP1 SQSTM1 SRC SRSF1 SSBP2 STAT1 STAT3 STAT5A STK11 STK4 STMN1 SUZ12 SYK TAPBP TFRC TGM2 TIGAR TNFRSF4 TNK1 TP53 TP53BP1 TRAP1 TSC1 TSC2 TUBA1A TUBA4A TYRO3 ULK1 VASP VCP VHL VIM VTCN1 WDR5 WTAP XIAP XPA XPO1 XRCC1 YAP1 YBX1 YWHAE ZAP70
